Paper: PMC12064775
Gene lists read by software from the paper's tables and supplementary files (Rummagene). Names were converted to human gene symbols, whatever the organism studied; row order is not kept.

Column: 41531_2025_987_MOESM1_ESM.xlsx-Table_S3-Unnamed_8
Genes (29): APP, ATP13A2, CELSR2, CHMP2B, DNAJC6, FBXO7, GLB1, KCNQ1, LRRK2, MAPT, MYH7, NPC1, PARK7, PINK1, PLA2G6, PRKAG2, PRKN, PSAP, PTH, PTPA, SACS, SLC26A4, SPG11, SYNJ1, TARDBP, TTN, TWNK, VCP, VPS13C
